Source: Rummagene, which extracts columns of genes from supplementary tables. Genes are given as human symbols even where the study used another organism, and not in the table's order.

Genes (45): CXCL14, CCL21, CCL13, CCL2, PF4, CCL28, XCL2, CCL16, CXCL5, CCL4L1, CXCL8, CCL19, CCL27, CXCL16, CCL3L1, CCL22, CCL25, CCL14, CCL24, CCL4, CCL18, PF4V1, CCL1, CCL7, CXCL13, CCL11, CCL8, CXCL10, CXCL3, CCL5, CXCL2, XCL1, CCL3, CXCL6, CXCL9, CCL23, CCL20, CXCL17, PPBP, CCL17, CCL26, CXCL1, CCL15, CXCL11, CX3CL1
Column: 18_2021_Article_4010.nxml--Systematic_name
Caption: lack of chemotactic activity [48–50]. From a functional perspective, the first human chemotactic factor, MCP-**1**  Human chemokines, their quaternary structures and main receptorsCCL1CCL2CCL3CCL3L1CCL4CCL4L1CCL5CCL7CCL8CCL11CCL13CCL14CCL15CCL16CCL17CCL18CCL19CCL20CCL21CCL22CCL23CCL24CCL25CCL26CCL27CCL28CXCL1CXCL2CXCL3CXCL4CXCL4L1CXCL5CXCL6CXCL7CXCL8CXCL9CXCL10CXCL11CXCL12 α,β,γCXCL13CXCL14CXCL16CXCL17XCL1XCL2CX3CL1

Paper: PMC8629806
